Paper: PMC3469574
Source: Rummagene, which extracts columns of genes from supplementary tables. Genes are given as human symbols even where the study used another organism, and not in the table's order.

Column: pone.0045381.s001.doc-0-Gene_Symbol
Caption: proteins necessary for cancer cell survival, we screened an Ambion Silencer® Molecular Motor Library (**Table S1**)  Overview of Silencer® Molecular Motor Library. (DOC)  Click here for additional data file
Genes (23): DYNLRB1, MYH15, MYL6, DYNLT3, DYNLL2, KIF6, DYNC2H1, MYL11, MYL12A, KLC4, DYNLL1, MYL6B, DNAH6, KIF4B, DNAH1, KLC1, TPM1, KLC3, DYNLT1, KIF20B, TEX9, KIF24, DNAH2
